Paper: PMC3502543
Gene lists read by software from the paper's tables and supplementary files (Rummagene). Names were converted to human gene symbols, whatever the organism studied; row order is not kept.

Column: pbio.1001427.s013.xls-ST10-Unnamed_4
Caption: with selective enrichment in neuronal PFC chromatin (termed neuHP in the following) (Figure S1; **Table S10**)  Genome coordinates of the subset of 33 neuHP that are significantly enriched in prefrontal neurons (NeuN+) as compared to lymphocytes (see Text S1, “ChiP-seq analyses”) and to non-neurons in the PFC (NeuN−; Figure S1) and that show human-specific gain in 11 humans as compared to the three macaques and four chimpanzees, including HG19 (and after liftover), Rhesus macaqua 2 (RM2) and P. troglodytes 2 (PT2) genome coordinates, and species-specific enrichments.(XLS)  Click here for additional data file
Genes (25): ACTR3B, ADCYAP1, ANKRD30BL, ASPDH, CCDC170, CHL1, CNTN4, COBL, DIP2C, DPP10, DPYSL3, HSPH1, MBP, NBPF11, NRSN2, PDE4DIP, POLL, SFTPD, SMIM21, SORCS1, TBC1D22A, TMEM221, TRIB3, TSPAN4, VGLL3

Column: pbio.1001427.s015.xlsx-ST12-Unnamed_6
Caption: bidirectional promoter, blue tick marks for human-specific sequence divergence from five other anthropoid primates (**Table S12**)  Regulatory motifs (cis-Red database) gained and lost in the 1,519 human-specific DNA sequence alterations found in the 33 neuHP peaks, in comparison to four other primates and in comparison to archaic hominin genomes (H. neanderthalensis and H. denisova).(XLSX)  Click here for additional data file
Genes (25): ACTR3B, ADCYAP1, ANKRD30BL, ASPDH, CCDC170, CHL1, CNTN4, COBL, DIP2C, DPP10, DPYSL3, HSPH1, MBP, NRSN2, PDE4DIP, POLL, SFTPD, SIRPA, SMIM21, SORCS1, TBC1D22A, TMEM221, TRIB3, TSPAN4, VGLL3

Column: pbio.1001427.s010.xlsx-ST7-Unnamed_1
Caption: subject to >2-fold depletion, compared to human regardless of the H3K4me3 level in macaque (**Tables S7**)  List of 551 H3K4me3 peaks with chimpanzee-specific enrichment, with at least 2-fold higher tag density in four chimpanzees compared to 11 humans.(XLSX)  Click here for additional data file
Genes (263): A4GALT, ABHD8, ABO, ACADM, ACP2, ACRBP, ACSBG2, ACTG1, ADRB2, AKT1S1, ALDOA, ALS2, ANXA5, ANXA7, ANXA8L1, APOBEC3C, APOH, ART4, ATPSCKMT, BAG5, BANF2, BHLHA9, BIRC5, BRCA1, BROX, BSDC1, BST2, CABYR, CALCOCO2, CALM2, CASP3, CCDC93, CD81, CDKN2A, CGB1, CHORDC1, CHRM5, CHRNA4, CHRNA5, CHRNA6, CKS1B, CLDN11, CLK3, COMP, CPAP, CPSF3, CRCP, CRYGA, CSTF1, CYCS, DAPK3, DDX5, DEAF1, DEFB116, DEFB131A, DEFB132, DEFB134, DEFB136, DMAP1, DMRTC2, DPEP2, DPP6, DRC1, DRD2, DVL1, ECHDC1, ECM1, EIF3F, ELAC2, EMP2, ERMN, ERVFRD-1, EXOSC7, FAM133B, FARS2, FBXO6, FUT2, FXYD6, GAL3ST1, GLTP, GMCL1, GPX4, GRIN2A, GSTM3, GSTO1, GZF1, HBA2, HBP1, HESX1, HLA-B, HLA-C, HLA-E, HNRNPF, HOXA7, HRH1, HSPA14, HTR6, IFI6, IFITM3, IL11RA, IL1RAPL1, IL2RA, INPP5E, INS, ISCA1, ITGAL, ITGB2, KIF3A, KLHDC3, KLK3, KRT25, LAMP1, LAP3, LDHA, LEO1, LMNA, LYNX1, MACROH2A1, MAP1LC3B, MAP2K1, MAPT, MBP, MC4R, MC5R, MCRIP2, MDH1, MEOX1, MICB, MORF4L2, MRPS17, MRPS25, MSRB1, MSX1, MTFR1L, NAA38, NAE1, NANOG, NDUFA13, NDUFA9, NDUFAB1, NDUFB10, NDUFB8, NDUFS6, NDUFV1, NDUFV2, NGF, NME1, NOP56, NPM1, NSA2, OAZ1, OAZ3, ODAM, ODF1, OPCML, OR1E1, PDIA6, PDX1, PGAM1, PGK1, PLEKHB2, POFUT2, POLD2, POLR2D, POMP, POMT1, PPP3R2, PRELID1, PRM1, PSMB2, PSMD8, PTGES2, PTMA, PTRHD1, RAB2A, RAB5C, RAC1, RAX2, RCC1, RELA, RNF7, RPL18A, RPL6, RPL7A, RPS25, RPS27, SACK1G, SAMD10, SCCPDH, SCHIP1, SCN1B, SELENOK, SELENOM, SELENOS, SEPHS1, SFPQ, SH3YL1, SLBP, SLC48A1, SLC9B2, SNURF, SNX16, SPARCL1, SPATA22, SPECC1L, SPEG, SPINK4, ST14, ST3GAL2, ST3GAL5, ST6GAL2, ST6GALNAC6, ST8SIA4, SUGP1, TAS2R1, TBP, TBPL2, TCP1, TENT5C, TEX19, TF, TIGD6, TLR5, TMEM123, TMEM184B, TMEM185B, TMEM39A, TMEM97, TOP1MT, TPMT, TPSB2, TRIP6, TTI2, TTR, TUBB4B, TWIST1, TYMS, UBC, UBE2K, UNG, USP14, VAMP3, VN1R2, WDR12, WDR13, WNK1, XKR4, XKR7, XKR8, XKR9, XYLT2, ZDHHC8, ZHX1, ZKSCAN8, ZNF10, ZNF141, ZNF410, ZNF500, ZNF565, ZNF566, ZNF706, ZNG1B, ZSCAN21

Column: pbio.1001427.s011.xlsx-ST8-Unnamed_1
Caption: depletion, compared to human regardless of the H3K4me3 level in macaque (Tables S7 and **S8**)  List of 337 H3K4me3 peaks selectively depleted in the chimpanzee, with at least 2-fold higher tag density in 11 humans compared to four chimpanzees.(XLSX)  Click here for additional data file
Genes (170): ACE, ACTB, ADRB2, AKT1S1, ALDOA, ANXA7, ANXA8L1, ATG13, B3GAT1, BANF2, BRCA1, BSDC1, C1R, CAV2, CCT6B, CD81, CFB, CKS1B, CORT, COX4I1, COX7A2, COX7C, CPAP, CPVL, CRCP, CUL1, CWC25, CX3CR1, CYP17A1, DEAF1, DEFB132, DIO2, DPEP2, DVL1, ECHDC1, EHF, EIF2D, EIF3L, EIF4EBP3, ELOVL5, F9, FAM174B, FAM89A, FARS2, FIG4, FOXP2, FUT1, FXYD6, GLI3, GLRX, GMCL1, GPX1, GPX5, GPX6, GRM1, GSTM3, GSTO1, GZF1, H3C1, HLA-F, HNRNPF, HRH2, HTR1F, HTR6, IL11RA, IL16, IL2RA, INS, IRGM, JPT1, KLK3, LMNA, LSR, LYPLA2, MAP1B, MAPT, MBP, MC1R, MCRIP2, MIIP, MORF4L2, MORN2, MRPS17, MSX1, MT1G, NCR1, NCR2, NDUFA13, NDUFA7, NDUFA9, NDUFB11, NDUFB8, NDUFS3, NDUFS4, NDUFS6, NDUFS7, OPCML, PABPC5, PCID2, PDX1, PHB1, PHGDH, PIGM, PLD6, PMCH, PPAN, PRNP, PRPF3, PRSS12, PSMA6, PSMD3, PSMD8, PSMD9, PTMA, PTTG1, RBMX, RCC1, RPL27A, RPL6, RPRD1B, RPS27A, RPS7, RTN1, SACK1G, SAE1, SAMD10, SAXO4, SCG5, SCN1B, SELENOV, SELENOW, SESTD1, SIAH1, SLC35G6, SLC9B2, SLFNL1, SNAPC2, SNURF, ST14, ST3GAL5, ST6GAL2, ST8SIA2, STH, SYNJ2BP, TAS2R41, TGIF1, TINF2, TMEM123, TPP1, TRIP6, TTI2, TTR, TYMS, TYROBP, UBC, VTI1B, WDR88, WNK1, XKR4, XYLT2, ZBTB32, ZHX1, ZKSCAN8, ZNF565, ZNF566, ZNF8, ZNG1B, ZNHIT3, ZNRF1, ZSCAN5A

Column: pbio.1001427.s007.xlsx-ST4-Unnamed_2
Caption: >1.5-fold increase for nine adult humans (compared to non-human primates; with correction for FDR) (**Table S4**)  List of 885 H3K4me3 peaks with human-specific gain, with at least 1.5-fold higher tag density in nine adult humans as compared to the three macaques and four chimpanzees.(XLSX)  Click here for additional data file
Genes (616): ACOT7, ACOX3, ACTR3B, ACTR8, ADAT1, ADCYAP1, ADIPOQ, AHRR, AKAP13, AKNA, AKR1E2, ALDH2, ALG10, ALKBH5, ALLC, ALOX5AP, AMZ2, ANKEF1, ANKLE2, ANKRD30B, ANKRD30BL, ANKRD36B, AP1S3, APOL2, ARAP1, ARHGEF16, ARL4D, ASPDH, ATAD3B, ATF1, ATG10, ATP5F1D, ATP8B3, B4GALT1, BANP, BATF3, BBS2, BCAS2, BCAT2, BDH1, BMPR1B, BRSK2, BSG, BTN2A1, BTN2A2, C14orf180, C1orf159, C1orf174, C22orf42, C5orf15, C5orf34, C5orf47, C5orf52, C7orf25, C8orf33, CABP1, CACNA1C, CALY, CAPG, CASP9, CASZ1, CAT, CBFA2T2, CCDC170, CCDC57, CCDC97, CCND3, CCNO, CCSER2, CD320, CD46, CDH17, CENPS-CORT, CEP295, CEP72, CFAP46, CFAP73, CFAP74, CFAP90, CHFR, CHL1, CHMP2A, CIAPIN1, CIMIP5, CLN6, CLPTM1L, CLUL1, CMIP, CNDP2, CNTN4, COA6, COBL, COL23A1, COL6A1, COPS8, COX14, COX19, COX6A2, CROCC, CTSB, CWC22, CXCL3, CYP46A1, CYP4V2, DAOA, DBI, DCAF5, DCAKD, DDI2, DDRGK1, DECR2, DEF8, DEFB108B, DEFB132, DEFB134, DEPDC5, DEXI, DGCR6, DHX37, DIP2C, DNAH6, DNAJA1, DNAL1, DPP10, DPYSL3, DSC2, DTD2, DYNC2I1, DYNLT5, DYRK1B, EBPL, EDEM3, EDRF1, EEF2, EEF2KMT, EFCC1, EFNA4, EIF2AK1, EIF2B3, EIF3D, EIF3F, EIPR1, ELN, ELOB, ENPP5, EOMES, ERICH1, ERV3-1, ESR2, EXOC2, EXOSC10, FAAP20, FAAP24, FAM124A, FAM178B, FAM20C, FAM221A, FAM24B, FAM47E, FBLN7, FBXL16, FBXO25, FCGR1A, FDFT1, FGD4, FILIP1L, FKBP4, FLYWCH1, FOXD4L4, FRG2C, FSIP1, FUT1, FUZ, FXYD1, GALNT11, GALNT2, GALNT9, GAMT, GBA1, GEMIN4, GFPT1, GFUS, GIPC2, GLB1L3, GLRX, GNA14, GOLGA8B, GON7, GP6, GPI, GPR108, GREM1, GSDME, GSTM3, GSTO2, GTPBP4, GUCY2D, GULP1, H2BC11, H2BC13, H2BC18, H4C11, HBZ, HDDC2, HDHD5, HDIP1, HEG1, HENMT1, HGFAC, HLA-DPB1, HMSD, HNRNPA1L2, HOGA1, HS3ST1, HS6ST1, HSP90AA1, HSP90AB1, HSPA1A, HSPA1B, HSPA6, HSPA8, HSPB1, HSPB8, HSPH1, IFNAR1, IGFL4, IL12RB2, IL2RB, INPP5B, IRX4, ISOC2, ITGB3, ITSN2, JHY, KANK1, KBTBD12, KCNIP3, KCNS1, KCNT2, KCTD5, KIF25, KIRREL2, KLF13, KLHDC4, KLHL35, KLRK1, KNOP1, KRTAP5-6, KYAT3, LAMA4, LCN12, LCNL1, LDLR, LENG1, LENG9, LGALS1, LIAT1, LIG4, LRP3, LRRC14, LRRC23, LRRC37A3, LRRK1, LRRN1, LYPD5, MADCAM1, MANEA, MAPK9, MBP, MC1R, MCCC1, MCF2L, MCUR1, MED18, MEIS3, MELTF, MEST, METTL2B, MFAP2, MGARP, MGAT1, MIF, MKNK2, MMP23B, MOB3A, MPC1, MRPL3, MRPL45, MRPS9, MT1F, MTMR6, MTR, MUC5B, MVB12A, MYBBP1A, MYL12B, MYOM2, MYOZ3, MZF1, NAA38, NAPRT, NAT10, NBPF1, NBPF11, NBPF14, NBPF15, NBPF3, NCLN, NDC1, NDUFB11, NDUFV3, NECAB3, NEIL2, NELFCD, NEMF, NEU1, NIFK, NKAIN1, NOTCH4, NPHP3, NRROS, NRSN2, NSUN6, NUDT2, NUDT9, NUP214, NVL, OAT, OLR1, OPCML, OR1F1, OR2V2, OR4D9, OR5AU1, OSBPL5, OTOP1, PAK1IP1, PALD1, PAMR1, PAOX, PARK7, PARP3, PARVB, PCMTD2, PCNT, PCYT1A, PDCD2, PDE4DIP, PDE8A, PDXDC1, PDXK, PER1, PGAP6, PHACTR3, PHF2, PHYKPL, PIGY, PIH1D1, PKNOX1, PKP3, PLAAT1, PLEKHA3, PLEKHM1, PMS2, PNKP, PNP, POLL, POLR2E, POLR2J, POLRMT, POM121C, PPIAL4D, PPIAL4F, PRDM8, PRKCQ, PRMT7, PRMT8, PRODH2, PROP1, PRPH2, PRR14, PRRC1, PRRC2A, PRSS22, PRSS27, PSCA, PSD4, PTMA, PTPN18, PTPRE, PTS, RAB6C, RABL2B, RACGAP1, RAET1G, RALGDS, RANBP2, RASA3, RASIP1, RBM3, RBM4, RBM4B, RCC1, RCCD1, REC8, RGPD5, RGS7, RIN2, RINL, RMND5A, RNF181, RNF213, ROCK1, RPA2, RPH3AL, RPL14, RPL19, RPL26L1, RPL28, RPL35, RPL37A, RPL8, RPN1, RPS27A, RPSA2, RPUSD1, RRM1, RTN4R, RXRA, SBNO2, SCAND3, SCGB1A1, SCX, SCYL3, SDCBP2, SDCCAG8, SDK1, SDR16C5, SEC14L5, SEC61G, SELENOV, SERPINB9, SERPINF1, SERPINH1, SETD4, SFTPD, SH3BGRL3, SLC16A5, SLC27A3, SLC35E2B, SLC46A2, SLC4A9, SLC52A3, SLC6A18, SLFN5, SMC2, SMG9, SMIM11, SMIM21, SNAI1, SNAP25, SNRNP27, SNRPE, SNRPG, SORCS1, SOX1, SPART, SPATA2L, SPATC1L, SPC24, SPEF1, SRP54, SRRM1, SSR1, ST6GALNAC4, STEAP1, SULT1A1, SUPT3H, SURF2, SUV39H2, SVOPL, SYCE1, SYNM, SYNPO2, SYT13, SYT15, SYTL3, TADA1, TAF1C, TBC1D22A, TBC1D32, TBC1D7, TBX20, TC2N, TENM2, TEX261, THAP11, THUMPD2, TICAM2, TIMM17A, TM2D3, TMEM132A, TMEM221, TMEM230, TMEM242, TMEM255B, TMEM72, TMSB15B, TNFRSF10B, TNFRSF18, TNFRSF19, TNS1, TOPBP1, TPPP, TPRA1, TRABD, TRIB3, TRIM14, TRIM17, TRIM51, TRIM7, TRMO, TRPV3, TSPAN4, TTC23L, TVP23B, TYK2, UBASH3B, UBP1, UBXN10, UCKL1, UIMC1, ULBP2, UNC45A, UNC5A, UQCRFS1, USP12, USP17L2, USP29, VGLL3, VGLL4, VILL, VIPR2, VWA2, VWA7, WASHC2C, WDR27, WDR45B, WDR70, WFDC10A, WFS1, WNT5B, XPNPEP1, YJU2B, ZCCHC3, ZDHHC11, ZDHHC2, ZDHHC20, ZFAND2A, ZFP37, ZFP90, ZNF112, ZNF132, ZNF138, ZNF185, ZNF226, ZNF227, ZNF285, ZNF287, ZNF302, ZNF320, ZNF331, ZNF397, ZNF415, ZNF419, ZNF420, ZNF43, ZNF430, ZNF439, ZNF480, ZNF486, ZNF487, ZNF502, ZNF510, ZNF514, ZNF519, ZNF557, ZNF559, ZNF561, ZNF565, ZNF574, ZNF587, ZNF594, ZNF624, ZNF662, ZNF680, ZNF692, ZNF696, ZNF717, ZNF726, ZNF727, ZNF737, ZNF778, ZNF799, ZNF8, ZNF808, ZNF814, ZNF835, ZNF846, ZNF850, ZNF875, ZNF91, ZNF92, ZSCAN12, ZSCAN22, ZSWIM1

Column: pbio.1001427.s014.xlsx-ST11-Unnamed_2
Caption: to four other anthropoid primate species (Pan troglodytes, Gorilla gorilla, Pongo abelii, Macaca mulatta) (**Table S11**)  Nucleotide substitution rates for the 33 neuHP defined by human-specific gain and neuron-specific enrichment. Baseml (for genomic sequence) and codeml (for amino acid sequence) was to calculate branch- and site-specific nucleotide substitution rates, using human, chimpanzee, gorilla, orangutan, and macaque genome sequences.(XLSX)  Click here for additional data file
Genes (21): ACTR3B, ADCYAP1, ASPDH, CCDC170, CHL1, CNTN4, COBL, DIP2C, DPP10, DPYSL3, HSPH1, MBP, NRSN2, NXNL1, POLL, SFTPD, SORCS1, TBC1D22A, TRIB3, TSPAN4, VGLL3

Column: pbio.1001427.s009.xlsx-ST6-Unnamed_2
Caption: the cohort of nine adults (compared to each of the two non-human primate species; **Table S6**)  List of 177 H3K4me3 peaks with human-specific depletion, with at least 1.5-fold lower normalized tag densities in nine adult humans as compared to the three macaques and four chimpanzees.(XLSX)  Click here for additional data file
Genes (160): ADAMTS3, ADAMTS9, ADAMTSL3, ADRA1D, ADSS1, AMELX, AMOTL2, ANKRD34B, ARHGAP6, ARHGEF40, ATP10A, ATP11B, ATP1B2, ATP8B2, ATXN7L1, B3GNT9, BCL11B, BCL6, BMP6, BST2, C11orf96, C9orf50, CABP7, CACNA1E, CACNG8, CALB1, CAPRIN2, CAV1, CCN2, CCR10, CDCP1, CELSR1, CEMIP2, CFLAR, CIB2, CYBRD1, DAB2IP, DCHS2, DDR1, DLEC1, DNAJB6, DOK1, DUSP9, EBI3, EFEMP1, EHHADH, EIF2AK4, ELOA2, ELOVL3, ENKD1, FAM117B, FAM181B, FBN2, FERD3L, FGF10, FGFR2, FKBP11, FKBP5, FLT3, FOXE1, FZD7, GALK1, GNG8, GREB1L, GRP, H2AJ, H2BC13, H2BC26, HAGH, HAP1, HAUS4, HCN4, HES3, HEY1, HFE, HLA-B, HLA-E, HPGD, IER3, IL15, IL27RA, ITGA6, KCNJ10, KLF5, LGALS3, LOX, LPAR2, MAPKAPK2, MAST4, MEOX1, MYD88, NAGLU, NCKIPSD, NEFH, NFKB2, NFKBIZ, NHSL3, NME4, NOS1, NPPC, NR2F6, NUAK2, NUDT17, OSGIN1, OVOL2, P4HA3, PBX3, PLCE1, PLPP3, PLVAP, PMFBP1, POGLUT3, PRR14, RAC3, RAPGEF3, RBM20, RBM38, RCAN3, RDH12, RND2, RNF135, RNF144B, ROR1, SCARF2, SERTAD1, SH3BP4, SHISA2, SHISA7, SLC16A8, SLC2A4RG, SMURF2, SOWAHA, SOWAHC, SPARC, SPEG, SYNE2, SYT17, TAC4, TACR3, TMEM200C, TMEM91, TNFAIP2, TNFRSF11A, TRADD, TRAF5, TRIM71, TSSK3, TWIST1, TXNIP, UCN, VANGL2, VEGFB, WNT2B, WTIP, ZFHX3, ZFP69, ZNF251, ZNF423, ZNF512B, ZNF608

Column: pbio.1001427.s008.xlsx-ST5-Unnamed_6
Caption: in 61 peaks with a significant, at least 2-fold depletion in human PFC neurons (**Table S5**)  List of 61 H3K4me3 peaks with human-specific depletion, with at least 2-fold lower normalized tag densities in of 11 (seven children, four adult) humans as compared to the three macaques and four chimpanzees, including human genome (HG) 19 coordinates, distance to nearest TSS, and overlap (1) or no overlap (0) with DNA hypomethylated regions in sperm DNA methylation database comparing human and chimpanzee [20].(XLSX)  Click here for additional data file
Genes (55): ADRA1D, ADSS1, AMOTL2, ANKLE1, ANKRD34B, ATXN7L1, B3GNT9, BST2, CACNG8, CDCP1, CELSR1, DGKA, DNAJB6, EBI3, ELOA2, ELOVL3, ERC2, FERD3L, FGFR2, FKBP5, FOXP2, FZD7, GALK1, H2BC13, H2BC26, HES3, HLA-B, HLA-E, LGALS3, LMX1B, MEOX1, NCKIPSD, NEFH, NFKB2, NHSL3, NME4, NR2F6, NUDT17, OSGIN1, PLVAP, RBFOX1, RHBDL3, SLC2A4RG, SPEG, SRC, TAC4, TCF7L2, TM6SF2, TNFRSF11A, TSSK3, TWIST1, UCN, VEGFB, ZNF423, ZNF608

Column: pbio.1001427.s006.xlsx-ST3-Unnamed_6
Caption: discovery (FDR), and we call these peaks “HP” hereafter for “human-specific peaks” (Figure 1D; **Table S3**)  List of 410 H3K4me3 peaks with human-specific gain, with at least 2-fold higher normalized tag densities in 11 humans as compared to the three macaques and four chimpanzees, including human genome (HG) 19 coordinates, distance to nearest TSS, and overlap (1) or no overlap (0) with DNA hypomethylated regions in sperm DNA methylation database comparing human and chimpanzee [20].(XLSX)  Click here for additional data file
Genes (271): AARD, ACTR3B, ADCYAP1, ADIPOQ, AKAP13, AKR1E2, ALG10, ALLC, ALOX5AP, ANKRD30BL, ANKRD36B, AP1S3, APTX, ARHGAP23, ARHGEF16, ASPDH, ATAD3B, BDH1, BMPR1B, BSN, C10orf53, C1orf159, C22orf42, C4orf36, C5orf52, C7orf25, CACNA1C, CAPG, CASZ1, CAT, CBFA2T2, CCDC170, CCSER2, CDCA7L, CDH17, CFHR4, CHL1, CKS2, CLUL1, CLXN, CMIP, CNTN4, COBL, COL23A1, CROCC, CRYGD, CTSB, CWC27, CXCL3, CYP46A1, DDI2, DEFB108B, DEFB132, DEFB134, DGCR6, DIP2C, DLGAP1, DPP10, DPYSL3, DYNC2I1, EEF2KMT, EFCAB13, EFCC1, EIF3F, EIPR1, EOMES, EPCAM, ERV3-1, EXOC2, FAAP20, FAM8A1, FCGR1A, FGD4, FLYWCH1, FOXD4L4, FRG2C, FUT1, FUZ, GALNT9, GBA1, GFPT1, GLB1L3, GLRX, GOLGA8F, GPI, GPRIN2, GREM1, GSTM3, GSTO2, GUCA1B, GUCY2D, H2BC13, H4C11, HBQ1, HBZ, HDIP1, HENMT1, HMGA2, HMSD, HNRNPA1L2, HSPA1A, HSPA6, HSPH1, ITGB3, KANK1, KCNAB2, KCNH8, KCTD5, KIRREL2, KLF13, KLF6, KLHDC4, KLHL35, KLRK1, KRTAP5-6, KYAT3, LAMC3, LIAT1, LRP3, LRRC37A3, LRRK1, MADCAM1, MAP2K1, MBP, MCCC1, MCF2L, MCUR1, METTL2B, MKRN3, MRM1, MRPL3, MRPL45, MT1F, MUC5B, MYL12B, MYOM2, MYOZ3, MYT1L, NAT2, NBPF1, NBPF11, NBPF14, NBPF15, NBPF3, NFAM1, NOTCH4, NPBWR1, NPNT, NRROS, NRSN2, NSUN6, OCLN, OLR1, OPCML, OR1F1, OR2V2, OSBPL5, OTOP1, PALD1, PCMTD2, PCSK6, PDE4DIP, PDXK, PER1, PHF2, PKNOX1, PLEKHM1, PMS2, POLL, POM121C, PPIAL4D, PPIAL4F, PRMT2, PRODH2, PROP1, PRSS27, PSD4, PTMA, PTPN18, RAB6C, RAET1G, RGPD5, RIN2, RMND5A, RNF126, RNF213, RPN1, RUMY2, SCAND3, SDK1, SDR16C5, SELENOV, SFTPD, SLC2A3, SLC35E2B, SLC4A9, SLC52A3, SLFN5, SMIM21, SORCS1, SOX1, SPEF1, SSR1, STEAP1, SVOPL, SYNM, SYT15, SYTL3, TAGLN2, TBC1D22A, TC2N, TENM2, TMEM123, TMEM160, TMEM221, TMEM255B, TMEM72, TMSB15B, TNFRSF10B, TNFRSF19, TRAM1L1, TRIB3, TRIM7, TRMO, TSPAN4, TTC23L, TTLL2, TUBB2B, TVP23B, UCKL1, ULBP2, USP12, USP17L2, USP22, USP29, VCAN, VGLL3, VILL, WDR70, WFDC2, WFS1, WNT5B, WRNIP1, XPNPEP1, ZDHHC11, ZDHHC20, ZFP37, ZNF12, ZNF138, ZNF213, ZNF227, ZNF287, ZNF302, ZNF420, ZNF43, ZNF430, ZNF439, ZNF519, ZNF624, ZNF662, ZNF680, ZNF717, ZNF726, ZNF727, ZNF778, ZNF814, ZNF846, ZNF850, ZNF875, ZNF91, ZNF99
